Paper: PMC8478517
Source: Rummagene, which extracts columns of genes from supplementary tables. Genes are given as human symbols even where the study used another organism, and not in the table's order.

Column: rsob.210104.pdf-4-Unnamed_0
Genes (10): CHST10, B3GALNT2, B4GAT1, RXYLT1, LARGE1, POMT1, POMK, LARGE2, POMT2, FKRP

Column: rsob.210104.pdf-9-Unnamed_0
Genes (8): LARGE2, RXYLT1, B4GAT1, POMT1, B3GALNT2, CHST10, LARGE1, POMK
